Paper: PMC8818989
Source: Rummagene, which extracts columns of genes from supplementary tables. Genes are given as human symbols even where the study used another organism, and not in the table's order.

Column: fvets-08-801278.nxml--Unnamed_5
Caption: The 254 differentially expressed lncRNAs were predicted for cis- and trans-target genes (**Table 2**)  Differentially expressed lncRNAs and their targeted mRNAsLPAR1–KCNG3SLC26A10STEAP4LOC101107613LOC101118897SH2D7LOC105603299LOC105601883EXOGPHACTR1FKBP10IL12A
Genes (8): FKBP10, STEAP4, IL12A, KCNG3, LPAR1, PHACTR1, EXOG, SH2D7

Column: Table_3.XLSX-Sheet1-Unnamed_18
Caption: and Hu sheep, of which 469 were upregulated and 1,033 were downregulated (Figures 2B,D; **Supplementary Table 3**)  Click here for additional data file
Genes (1183): FGF14, HABP2, NFATC4, DAXX, SCGB1A1, AP4M1, SDC3, AREG, TGM1, COL1A1, SLC22A5, VAT1L, SERPINC1, NCF2, GNLY, KMO, PDE11A, ANP32E, MISP, AQP9, SH2D2A, ZNF300, HDAC9, EXOC3L2, EEF1A1, SERPIND1, NIBAN3, SERTAD2, PLCE1, TNS4, PDLIM3, ACTN2, CCR8, ABCB5, CBX5, HDX, FES, DCLK1, BMP5, ANKRD1, ME1, UNC93B1, P2RX4, NUPR1, PLD3, NUGGC, CES2, TIMP3, PRICKLE3, LRRC4C, SNAI2, IFI6, SDS, IRF4, CCDC68, ITGA2B, FKBP9, RDH10, EVI2B, RARRES2, IFIT5, GADD45B, ITGA10, MS4A8, SMOC1, PPP1R14B, IRF9, BAMBI, MALT1, ACBD5, LIPA, UGT1A6, RASL12, GDF2, MARF1, LTBP4, GTF3C4, PLEKHN1, FRMD3, FCGR2B, PNPLA7, RAB39A, MAOA, SKAP1, CMYA5, DRAM1, WDFY2, HSD17B3, ATP12A, SPP2, PLXNA3, DNAAF3, GLDN, FSIP1, KIFC1, SPTBN4, GPR65, PCDH18, LOXL2, CMTM3, SLC4A1, DERL3, NAV1, TDRD7, TOR3A, CD248, ZNF385B, PDE1C, TNFSF4, LCN2, SIGLEC14, ZNF582, ATP1B3, SELL, PGLYRP1, TRAPPC1, C3AR1, ADGRB1, GREB1L, DGKE, TAF6, DES, CTSS, FAM3D, ZNF688, SPATS2L, GAS6, GDAP1, CFP, SHE, BNC2, SEC24D, COL27A1, TICRR, ELN, E2F3, PDIA5, KALRN, JCHAIN, TMEM145, CD34, CAPG, SLCO3A1, PCED1B, ZNF473, BATF2, RELB, APOB, LIX1, CCL28, ERCC6L, SLC6A6, FRK, MEX3A, MAP2K7, PGM2L1, TLE2, CDR2, SIPA1L2, GADD45G, SCNN1G, ATXN1L, KCNJ15, GPSM3, PGAP6, GPC6, SMAD6, FOXF1, NOS2, GABRG1, AQP4, CLDN2, BCL2L14, DTNA, NLRP2, CD300LG, ALAD, SIDT1, AK5, LY6E, LRRC36, CTSL, CD247, EPS15L1, DNAJC13, ITIH1, PDE9A, PGF, NR4A1, HS3ST3A1, FBLN1, SECISBP2L, FKBP10, ZNF683, SIK1, BRCA1, ABCB11, DMRTA2, MITD1, SH2D7, KCNG3, COL28A1, CMBL, TIMD4, CFAP221, NUMBL, CP, LURAP1, UNC5CL, RHBDL2, OIT3, PLEKHB1, MT-CYB, DRC10, FCRL6, PCOLCE2, C1QTNF6, POR, NOS3, GIMAP1, SPTB, CCR3, FTL, GRK7, WHRN, GRINA, COL18A1, SUSD5, EGLN3, FBXO5, DHTKD1, CPT1C, TMEM35A, C2, VSTM4, CIRBP, RGS5, ID4, MARCO, CLDN10, C1QB, GMNC, HEATR4, INTS1, NCF1, CCN6, PXYLP1, IL1RAPL1, TENT5A, PROCR, B3GNT3, PDE10A, NKX1-2, ADA, KCNK1, C1QA, SUGP2, CLEC1B, ITIH3, DSC2, WFDC2, SERPINA10, CNTROB, IL3RA, PRKCB, SYDE2, PTGR1, CBLN3, MMP16, EMID1, MAP3K9, DIRAS2, ACKR4, SATB1, MEGF9, STX11, F2, SYT13, NCOA7, RNF6, CXCR2, ADGRF1, RGS9BP, CARD19, PLEKHA5, OAS2, CD226, IRAG1, NMI, SYT8, PLXND1, BASP1, TDO2, PSAT1, IL18BP, ZNF772, MFSD2B, TMEM255A, ALDOB, LGR5, SYT4, CCNA2, RAMP3, DGKH, RGL1, GREM1, ITGAM, AIF1, LRP2, IRF8, AQP5, MTHFD1L, DCDC2, NR1H4, CPNE5, ITK, TBKBP1, CNKSR3, PTPRU, RGS16, STK4, CHI3L1, CLIP4, CCL5, DENND2C, DENND3, NAIP, ASB1, SCML4, RASAL2, TMEM119, GRN, RALGDS, ALB, SSTR1, SORBS1, FABP3, SLC5A11, CSF3R, LTB4R, ATP6V0A4, EML5, WNT9B, PAG1, NOTCH4, CLK1, PARP10, FOSB, SLCO2A1, CDC6, ATP1A1, FABP4, NQO1, COQ7, TMEM63A, UBQLN4, HID1, ABCA2, ARHGEF26, MTA3, KIF2C, LONRF3, CNKSR2, DDAH1, TENT2, FAXC, PIK3AP1, PLD4, ABHD5, HRG, ZNF365, GIT1, IL1RN, MUC13, LPAR1, C5, TRAIP, LIFR, CCDC186, FXYD3, ALDOC, HIGD1A, DLL4, TBX4, IQSEC1, MYZAP, RPL17, PCK1, MCAM, CLHC1, LMNA, S100B, CCL19, TIPARP, SAMD1, DPYSL5, TNFSF13B, XRN2, APOBEC1, ALDH4A1, KIF7, GPX1, RAPGEF4, ACKR1, LRP10, FCGR3A, PIM1, TNFSF18, LSM6, CYP2E1, CSF1R, IFITM1, TNFRSF13B, THPO, TCN1, SLC26A8, MAGEE2, MMP12, FGL1, PRRT4, KHNYN, CCL16, PPP1R7, MTURN, PARP12, MNS1, ZNF710, PSRC1, ATG14, USP12, XG, STAB1, OLFML1, IL1R2, TMEM184B, ERN2, KLHL38, CD52, CMTM8, TMEM176A, CAPN6, DGKI, CFAP44, HSD17B6, GLRX5, ARF3, CELF4, UPB1, POU2AF1, FNDC4, ALOX5AP, KLHL8, ZCCHC12, UBE2J1, FITM2, GFRA1, AMZ2, CCN1, ADRA2B, SOSTDC1, S100A8, GPD1, TNFSF11, AKR1E2, CTSA, SEC63, IFITM5, EXOG, PLA2R1, PIK3C2G, BCL7A, CD14, ALDH1A3, BPIFA1, AFAP1L1, MOCS2, FBLIM1, MUC1, MRPL15, FBLN7, ZFYVE9, ADRB1, MACC1, SLC38A5, ITIH2, ITIH4, PPP2R2C, FGA, TRIM36, LECT2, SLC66A1, CDH26, THSD7A, COL4A4, RTN4RL1, CLEC4A, ORM1, TAF6L, CASP8, AGO2, LRRTM3, TMPO, PTX3, APOH, CH25H, QRFPR, MTX3, DCLK2, EHD4, F13A1, KCTD12, P2RY6, ACMSD, CHRD, DPEP1, PTGES, PLK1, UPP2, BCL2L15, MXI1, ALAS2, VEGFA, SLC1A1, KCNA2, GUCY2D, TMT1B, SOCS3, LGALS3BP, TMEM196, PCID2, APOA2, AGR2, TFR2, BPIFB1, STEAP3, CYSTM1, PFN1, COL17A1, SH3D19, MED11, EGR3, LYN, PPM1E, STXBP5L, TACC1, EPHB2, TDRKH, KIAA1549, TYROBP, CCN4, ARHGAP22, SBNO2, VILL, TMEM123, MTNR1A, C4BPA, CLDN15, CFAP77, CNN1, PEAK1, GALNT5, CD53, SPOCK2, EBI3, HCLS1, GABRA1, IL13RA2, CERCAM, DBN1, A1CF, DBF4B, TBX21, CALHM5, ACER2, DNAJB4, TTYH3, CRTAM, TYK2, FAM13A, MTTP, SEMA6C, SLC6A11, IDH1, CXCR1, KRT23, OSMR, GM2A, MDFI, TMEM106C, KAT2B, GHRL, FADS2, TRAFD1, PDZD2, C8B, APLP1, MSRB1, IL12A, NLRP3, FOXRED2, C6orf132, PLEKHA7, NECAB3, CLEC2D, ITPKC, PLEKHA4, ITGB7, DDAH2, CYSLTR1, HELLS, MAFB, SCAMP5, CXCL13, LDOC1, CA11, SLC37A4, SCUBE3, SELENOW, SAP30L, GK, CCDC175, SLC38A4, EREG, HPGDS, ARSB, TMEM229B, DDO, CCNG2, FBXW4, KCNT1, SERPINA5, PLSCR1, ZMAT4, CDC42BPG, SPIC, CAT, SGCB, CPO, TNIP3, OAS1, DSG1, HSD11B1, ART3, RAB3C, S100A9, TMOD1, LAMTOR2, NPL, PMEPA1, CCN2, CYBB, SIRPA, ATXN3, DAAM2, SLC2A1, HRH2, EPB41L5, PRRX2, ADAR, ERV3-1, LYSMD2, ZNF628, SPRYD7, GTPBP2, CLEC7A, TSPEAR, TRIM26, ZNF354A, TNFAIP8, PTPN11, CD40LG, XCR1, ATP6V0E2, UBE2L6, GAN, RFX1, PCDH19, RCOR2, DHRS7, NKG7, CGAS, RSRP1, CRELD2, SPSB1, EVI2A, SLA, TNFRSF19, SRXN1, MYOF, TREML2, RGMB, DYSF, LMNB1, LSAMP, EMP2, ABTB2, USH1C, PLGRKT, SCN8A, BTK, DUSP5, AMOTL2, SOD2, TPSB2, TTC22, DLGAP4, NFIL3, SYT2, GALNT13, ISG20, PHACTR1, KCNJ6, CREM, TUBB4A, IL6, GPR82, VCAN, SRSF6, IL1A, CDH16, COQ8A, HEPH, RBMS2, VNN1, BUB1B, MGAT3, TMEM132D, INSRR, AGPAT4, NLRC4, TENT5B, HMOX1, C1QC, SLC10A5, CLDN11, HTRA3, SPTA1, F5, SLC15A1, ASPN, TRIM7, DUSP4, EPHA5, KRT17, FGB, SERPINE3, THBS2, C1S, TLR7, GNB4, VEGFB, LBP, NUBPL, BCAT2, SPRED1, KY, PRSS12, SEC23IP, PTCH1, TRIM34, PDZK1, FAM216B, HELZ, MAD2L2, THBS4, CD96, AMIGO1, CA4, GLT1D1, LDLRAD3, SERPINF1, HENMT1, SLC16A9, MSR1, SETD7, GPR34, IGSF10, PSD3, TMEM106A, NFE2, FGG, ADAM22, GDPD1, HSH2D, ATF7IP2, CNGA2, CARD9, STK32A, SLC7A10, REL, CNOT12, FETUB, TLR2, CD83, SLC6A4, PCM1, PLEKHG2, ADAP1, SEMA4A, CYP1A1, PAMR1, CDH17, TFE3, RPA1, FAM111B, IFI30, TMEM216, CANT1, F9, FAM3B, KERA, SLCO4A1, ZBED2, CCL7, CYP11A1, CSMD1, MYL6B, SLC52A3, SYNC, PLXNA4, MANBA, FMR1, ABCC2, BRCA2, BUB1, JPH1, STAT2, NRL, SMAD1, CPS1, IGF1, IFNGR2, SYK, SP110, CD99, BLNK, PARP14, USB1, COL4A3, IL2RB, ADAMTS15, CX3CL1, CLDN22, YTHDF3, RRM2, LYL1, ZNF524, PDPN, NES, NDUFC1, TXK, NOX4, TMEM156, ICMT, TLR1, ATP4A, GPR55, CNTN4, AHSG, HAVCR2, PGRMC1, CKB, OTUD7A, AFF3, TIAM1, BCL2A1, LY86, IL17REL, SGCZ, TYSND1, SERPING1, CDCA8, C5AR1, CTSZ, SEMA6D, CHPF2, RGS1, RASL11A, HYOU1, GSTA1, DMXL2, CCNJL, CALCOCO1, SLC2A2, LGI3, GPNMB, B3GNT9, TFF3, IFITM3, GTF2E1, FBXO32, CLNK, SIRT5, PYCR1, TYMS, BRINP3, CFB, TRPC5, RUMY1, PLIN2, TRIP6, HSPA5, GLB1L, PIK3IP1, CHST15, LAT2, MMP14, TAC1, KYNU, DCK, PLAC8, CITED4, AHNAK, TFEC, KIF15, CXXC4, TNFRSF12A, HHEX, FGF11, SH3TC2, CXCL14, EPB41L3, NRG1, AMBP, MOV10, STK39, CACNA1C, SETX, PML, ASS1, CD40, IFI35, CXCL12, RIPK1, ATG16L2, KIF23, FAM135B, VTN, EML6, TACR1, SNCG, IKBKE, HOOK3, LRAT, CD3D, PROX1, PSAP, RFXAP, UCP3, DGAT2, C3, PCYT1B, PRX, PIGR, FZD5, THSD1, DPEP2, CBY1, LYPD6B, ROS1, STMN1, PLEKHG3, ADRB2, COMMD8, IER2, PARP9, SLC25A28, CHST4, KNL1, ITGAD, HGD, MFSD1, LRG1, PM20D1, ADAMTS5, SDK2, CNP, INHBA, AGER, FAM8A1, LRATD2, MYH7B, HCK, HK2, EIF2AK2, MCEMP1, FABP1, NKIRAS2, POU2F2, SSX2IP, EDN1, IL31RA, GRID2, PSMB8, CRP, NYAP2, ANKRD29, SUSD3, FGFR4, NEXN, ASNS, TREX1, TEX14, SVOPL, NCF4, MYC, RRBP1, TFPI, GRID1, SEC14L5, KCTD16, CDCA2, CCNE1, DNAH10, IGSF6, C9, JCAD, P3H2, ADGRL3, TMC5, BOC, SLC26A7, NAA38, DNASE1L3, GLUD1, PLG, SLCO2B1, STAB2, PRELID2, GRK3, FGD2, HPX, ALDH1L1, PFAS, LRRC17, SKIDA1, BAK1, SERINC2, CST7, KNTC1, PFKFB4, GALNT14, LYRM4, KIF20A, RP1L1, NEDD4L, FRRS1, ADGRE2, TCP11L2, PAPLN, ALPL, NELL2, CDH7, PNP, MZB1, EMILIN1, HPD, TSHZ3, HTR4, GPR171, PYURF, FBP2, TMEM37, USP43, ENPP3, GPX7, PLBD1, EFNB2, PPP1R9A, TMEM176B, ELOVL7, ERAP2, G6PC1, MYORG, LARP6, TLCD2, UBE2C, ELL3, NCLN, CNDP2, NOS1, PRDX6, AKR1C3, PTPRN2, MIS18BP1, ICOSLG, ACOX2, IGF2BP3, KIF4A, SERPINA1, AGTR2, RAB27B, SAMSN1, MAPKAPK2, ADAMDEC1, ANGPTL3, TOMM34, SLITRK6, CDKN2AIP, GPR153, NFKB2, ITM2C, CMTR1, RAB8A, STEAP4, TMLHE, XBP1, MELK, C7, PLOD1, SREBF1, MILR1, STARD13, KPNA2, CARMIL1, NDRG4, SULF1, CKMT1A, CIART, IL17RD, ZNF283, C8A, CD3G, ABT1, OAT, KLHL29, PPP1R13B, FAM117A, TMEM45A, TRIM14, FCGR1A, MAML3, MMP28, SLC5A5, DLGAP5, ATP8B4, MX1, IGDCC4, CLCA2, EPHA4, CR2, NPTX2, CLEC4D, GABARAPL1, CREG1, HJURP, DYNC1I1, DTX1, STOML1, RXRG, LIPG, MKI67, RBM43, GC, GZMK, PARPBP, ESRRG, PTPRK, ASGR2, CSF2, RFX2, TP53BP2, LIPH, IGF1R, TP53INP1, AARD, CFI, ALDH1A1, CLEC5A, MYBPHL, MFAP3L, NCAPG, HDC, EMILIN2, TENM1, MBL2, RNF128, SLC10A1, OSGIN2, MEGF8, PCSK6, SAMD13, IL27

Column: Table_1.DOCX-0-Gene
Caption: of the target genes, and ACTB (beta-actin) was used as the internal reference gene. **Supplementary Table 1**  Click here for additional data file
Genes (7): APOB, NKIRAS2, PDZK1, AHSG, CYP2E1, DAXX, ACTB
